Paper: PMC6223578
Source: Rummagene, which extracts columns of genes from supplementary tables. Genes are given as human symbols even where the study used another organism, and not in the table's order.

Column: mjhid-10-1-e2018067.nxml--Gene
Genes (10): MEFV TNFRSF1A NLRP3 NLRP12 IL1RN LPIN2 PSTPIP1 PSMB8 MVK OTULIN
